Paper: PMC3552976
Gene lists read by software from the paper's tables and supplementary files (Rummagene). Names were converted to human gene symbols, whatever the organism studied; row order is not kept.

Column: 1471-2407-12-521.nxml--Gene_acronym
Caption: cDNA microarrays were used to compare gene expression profiles of **4**  Cellular functions of selected genes that are differentially expressed in GC specimens that overexpress SnailEGFLAMONECUT1SPP1ADAMTS14FRAS1IFNAR2IL5RACRIM2MSR1SERPINA1SORL1
Genes (11): ADAMTS14, EGFLAM, FRAS1, IFNAR2, IL5RA, KCP, MSR1, ONECUT1, SERPINA1, SORL1, SPP1
